Gene lists read by software from the paper's tables and supplementary files (Rummagene). Names were converted to human gene symbols, whatever the organism studied; row order is not kept.

Genes (61): BCLAF1 JPT1 LASP1 VPS13D RMDN3 ITIH2 KRT1 PCYT1A CALU ERBIN TALDO1 CST4 ENO1 RHPN2 ZNF148 RPL10 TUBB KRT10 G3BP1 NIBAN2 TPI1 FAM120A TUBB1 PRSS1 KMT2A ERRFI1 AFAP1 MARCKS HRNR EEF1B2 SEC61B RPS6 HSPB1 EIF5 SEC22A PPFIA2 TUFM RCN1 TUBA1B FLNA LRIT1 NOP58 C11orf58 PKP4 CLIC6 MACF1 ITSN2 DYNC1LI1 AHI1 PDLIM4 MYO7A ARHGEF2 NCOA3 RPL13 PCYT1B TUBA1C GATA4 YLPM1 AHNAK RPL27A LAMB2
Column: v1.xml-Table_2-Gene_Symbol

Genes (8): TUBB1 HSPB1 TUBB LAMB2 TLN1 MARCKS MACF1 FLNA
Column: v1.xml-Table_3-CellMotility

Genes (9): HSPB1 EIF5 FLNA EIF5B ENO1 ITSN2 LAMB2 ARHGEF2 ERBIN
Column: v1.xml-Table_3-Cellular_Component_Organizationand_Biogenesis

Genes (7): MYO7A LASP1 SEC61B SEC22A KMT2A PLEC NOP58
Column: v1.xml-Table_3-Localization

Genes (9): SH3KBP1 TUBA1C TMX1 SYTL4 STMN1 TUBA1B TUBB1 TUBB TLN1
Column: v1.xml-Table_3-Metabolic_Processes

Genes (10): HSPB1 MARCKS LASP1 ARHGEF2 MACF1 LAMB2 ERBIN ITSN2 FLNA G3BP1
Column: v1.xml-Table_3-Unnamed_4

Genes (10): TLN1 SYTL4 TUBA1B NOP58 NUP153 STMN1 SEC22A SH3KBP1 SEC61B MYO7A
Column: v1.xml-Table_3-Unnamed_5

Genes (6): VPS13C TUBB TUBB1 VPS13D TMX1 TUBA1C
Column: v1.xml-Table_3-Unnamed_6

Genes (11): PGM2L1 RPL13 PCYT1A EIF5B EIF5 HSPB1 RPL10 PCYT1B ARHGEF2 EEF1B2 ENO1
Column: v1.xml-Table_3-Unnamed_7

Genes (10): STMN1 TPI1 RPL27A TUBB1 TUBB TUBA1C TALDO1 TUBA1B TUFM RPS6
Column: v1.xml-Table_3-Unnamed_8

Paper: PMC2917898
